Paper: PMC11749115
Gene lists read by software from the paper's tables and supplementary files (Rummagene). Names were converted to human gene symbols, whatever the organism studied; row order is not kept.

Column: loae020_suppl_Supplementary_Table_S1.xlsx-Sheet2-gene
Genes (111): ABCA12 ABCD2 ADIPOR1 AEBP1 AFP ALG5 APOA4 ATPSCKMT C5orf34 CACNB2 CHCHD10 CLEC10A COG4 COMMD4 CSF1 CST9L DAXX DCC DDIT3 DEFB113 DELE1 DMRTA1 DOCK1 DOCK6 DSE EIF2A EIF2AK1 EN1 ETV2 FAM135B FGL1 FIG4 GATAD1 GGTLC1 GIMAP4 GNB5 HLA-F HMGN3 ILF3 INSIG1 IRX1 KIRREL1 KPNA4 KRT14 LINGO4 LIPJ LRIG2 LYRM7 MAGEB6 MDN1 MIDN MRGPRX2 MRPL16 MTPAP MUC20 MYO6 NASP NCR1 NLRP9 NPR3 NPS OTOA OXER1 P2RY6 P4HTM PCDH18 PDCD11 PFKP PHF3 PLAAT1 PPP1R11 PRAMEF4 PRDM6 PRL PRRG1 PSG8 PSRC1 PTPN21 RASA3 RCC2 REDIC1 RIC8B RWDD4 SEMA4D SENP8 SFI1 SGMS1 SH3PXD2A SLC2A5 SLC36A3 SLC38A8 SLC44A3 SLC6A11 STARD4 SULT1A1 SUPT20HL2 TACC1 TBC1D5 TMEM123 TMEM176A TMPRSS7 TNFRSF10D TPD52L3 TRIR TSPEAR TUT7 USP3 VWA2 WDR26 XPO5 ZNF658

Column: loae020_suppl_Supplementary_Table_S2.xlsx-CHOP-high-gene
Genes (2208): AAAS AADACL2 AAK1 AAR2 AARSD1 ABCA2 ABCA3 ABCA6 ABCB10 ABCB4 ABHD4 ABT1 ACADS ACBD6 ACE ACLY ACO2 ACP2 ACP4 ACSF3 ACSS2 ACTA2 ACTL10 ACVRL1 ACY1 ADA2 ADAM15 ADAM20 ADAM21 ADAMTS2 ADAMTS8 ADAMTSL3 ADCY4 ADCYAP1 ADGRF4 ADGRG1 ADGRG6 ADH7 ADORA2A ADRA2A AFG2A AFTPH AGAP1 AGAP5 AGGF1 AGO3 AGO4 AGT AHNAK2 AIG1 AK4 AK7 AKAP10 AKAP9 ALDH1L2 ALDH7A1 ALDOB ALG10B ALG11 ALG2 ALKBH5 ALPK2 ALX4 AMELX AMIGO2 AMIGO3 AMT AMZ2 ANAPC2 ANAPC5 ANGPTL2 ANGPTL7 ANGPTL8 ANK3 ANKH ANKRA2 ANKRD10 ANKRD20A1 ANKRD34C ANKRD35 ANKRD39 ANKRD40 ANKRD53 ANKRD62 ANO5 ANO6 ANP32A ANXA10 ANXA8L1 AP1S2 AP5Z1 APOA4 APOC4 APOL6 AQP12B AQP2 ARAP3 ARB2A ARF3 ARFGEF3 ARGFX ARHGAP23 ARHGAP42 ARHGAP8 ARHGEF10 ARHGEF9 ARL14EP ARL16 ARL17A ARL5C ARMC2 ARMCX3 ARPC2 ARPC3 ART1 ASAH2 ASAP2 ASB10 ASB18 ASCL1 ASCL5 ASGR1 ASH2L ASIC2 ASPHD2 ASTE1 ASTL ASXL1 ASXL2 ATCAY ATG13 ATG4B ATL2 ATP1B1 ATP2A3 ATP2C1 ATP2C2 ATP6V0D1 ATP6V1B1 ATP6V1B2 ATP6V1G3 ATP8B2 ATP9B ATXN7L3B AUNIP AVIL AXIN1 AZGP1 AZI2 B3GALNT2 B3GAT2 B3GNT4 B4GALT3 BAAT BAG1 BANK1 BBOX1 BCAM BCL10 BCL2L2-PABPN1 BCL9L BCLAF1 BCS1L BDP1 BEND4 BEST2 BHLHA15 BHLHE40 BHLHE41 BICD2 BICRAL BIRC5 BIRC7 BMERB1 BMI1 BNIP2 BNIP3L BORCS6 BRF1 BRPF1 BSND BTBD1 BTBD17 BTBD8 BUB1 BUB1B BUB3 BUD31 C11orf91 C12orf71 C14orf93 C16orf90 C18orf21 C18orf63 C19orf53 C1QB C1R C1orf105 C1orf21 C1orf50 C1orf54 C1orf56 C20orf141 C22orf15 C22orf23 C2CD4C C2CD5 C2orf69 C2orf72 C2orf76 C2orf80 C4BPA C6orf58 C6orf62 C8orf44-SGK3 C8orf48 C8orf76 C9orf153 C9orf43 CABP7 CACNA1A CACNB4 CACNG1 CACNG4 CALB1 CALHM1 CAMTA1 CANT1 CAPN13 CAPN2 CAPN6 CARD10 CASP8AP2 CAT CATSPERE CBFA2T2 CBLB CBY2 CC2D2B CCDC120 CCDC125 CCDC146 CCDC170 CCDC171 CCDC33 CCDC66 CCDC7 CCDC73 CCDC82 CCDC92 CCL13 CCNC CCNDBP1 CCNF CCNP CCNY CCR1 CCR6 CCT8 CD164L2 CD2 CD244 CD276 CD300LD CD302 CD33 CD3E CD44 CD53 CD84 CD96 CDAN1 CDC14A CDC16 CDC26 CDC42BPG CDCA8 CDH18 CDHR4 CDK1 CDK13 CDK14 CDK19 CDK2 CDK5R1 CDK9 CDKL1 CDKN3 CDNF CDS2 CDV3 CEACAM1 CEACAM21 CEBPZ CENATAC CEP250 CEP55 CEP85 CEP97 CETP CFAP100 CFAP119 CFAP126 CFAP184 CFAP276 CFAP44 CFAP45 CFAP58 CFAP73 CFC1 CFLAR CGGBP1 CGRRF1 CHAC1 CHAF1A CHAT CHCHD2 CHGA CHML CHMP5 CHPF CHRAC1 CHRNA4 CHRNA9 CHRNB2 CIB3 CIBAR2 CIDEA CILP2 CIMAP1B CIMAP3 CINP CIROZ CKAP2L CLASP2 CLDN12 CLDN7 CLEC19A CLEC2L CLEC4D CLIP3 CLPSL2 CLPTM1 CLTC CMC1 CMTM8 CMTR1 CNEP1R1 CNIH1 CNKSR3 CNRIP1 CNTN3 CNTN6 CNTNAP3B COA7 COA8 COASY COL15A1 COL19A1 COL23A1 COL28A1 COL6A6 COL9A2 COPA COPE COPS4 COPS6 COPZ2 COQ8B CORO6 COTL1 COX19 COX6A1 COX6B2 COX7B2 CPA1 CPA6 CPLX3 CPNE3 CPNE9 CPOX CPSF4 CPT1C CPXCR1 CR1 CRB2 CRCP CREB1 CREB3L3 CRIPT CRX CRY1 CRYGB CRYGC CRYGN CS CSF1R CSF3 CSH2 CSNK1G2 CSNK1G3 CSPG5 CSPP1 CSRNP1 CST7 CSTF3 CTAG2 CTNNA3 CTNND1 CTPS1 CTR9 CTRB1 CTSO CTXN1 CWC15 CWC25 CXCL11 CYB5R4 CYB5R5 CYBA CYLC1 CYP26B1 CYP2U1 CYP4F22 CYP4X1 CYP7B1 CYTH4 CYTIP CZIB DAOA DARS1 DAXX DBR1 DCAF13 DCD DCLRE1C DCTN1 DCUN1D3 DDN DDT DDX10 DDX17 DDX24 DDX4 DDX41 DDX42 DDX46 DDX51 DDX60L DEAF1 DEFB107A DEFB128 DEFB130A DEGS1 DENND4A DENR DEPDC7 DERL2 DFFA DFFB DGKD DHDDS DHPS DHX8 DHX9 DIABLO DIO3 DIPK1B DIPK2A DIPK2B DLG3 DLGAP5 DLL4 DMAP1 DMGDH DMPK DMRTA1 DNAAF5 DNAAF8 DNAI4 DNAJA2 DNAJB2 DNAJB9 DNAJC12 DNAJC17 DNASE1L2 DND1 DNTTIP2 DOK3 DOLPP1 DPF2 DPH7 DPP10 DPPA4 DPYSL2 DRAXIN DRD4 DROSHA DSN1 DST DTD1 DTNA DTYMK DUOX2 DUS2 DUSP14 DUSP22 DUSP26 DVL1 DXO DYNC1I1 DYNC2I1 DYNC2LI1 DYNLRB2 DYNLT2B E2F5 E4F1 ECE2 ECI2 ECSIT EDC3 EDN3 EFNB1 EFNB3 EHD4 EHHADH EIF1AX EIF1AY EIF2B1 EIF2B3 EIF2B4 EIF2B5 EIF2S3 EIF3A EIF3B EIF3C EIF3H EIF3I EIF4E EIF4G1 EIF4G2 EIF5 EIF5AL1 EIF6 ELAPOR2 ELF4 ELK3 ELL ELMO2 ELOC ELP3 ELP4 ELP6 EMC4 EMILIN3 EML2 EN1 ENOX1 ENPEP EPB42 EPCAM EPCIP EPG5 EPHA3 EPHA4 EPHA6 EPHB3 EPO EPRS1 EPS8 ERAL1 ERAP2 ERAS ERCC2 ERH ERP29 ERVFRD-1 ESM1 ESPNL ETFDH ETNK1 ETNK2 ETS1 EVA1B EVC EVPLL EVX2 EXOSC2 EXOSC5 EXOSC6 EXOSC7 EXTL3 EZH1 EZH2 F11R FAM110C FAM110D FAM111A FAM120A FAM120AOS FAM120C FAM124B FAM131C FAM149B1 FAM153A FAM171A2 FAM171B FAM174C FAM177A1 FAM186A FAM187B FAM194C FAM20B FAM220A FAM221A FAM229B FAM86B1 FAM90A1 FAM91A1 FAM9A FARSB FAT1 FBLN5 FBXL17 FBXL7 FBXO11 FBXO22 FBXO27 FBXO28 FBXO42 FBXO46 FBXW11 FBXW2 FCER2 FCGBP FCHO2 FCSK FDFT1 FDX1 FDX2 FES FGF10 FGF22 FGF4 FGF6 FGFR4 FGGY FHL1 FICD FIGLA FIZ1 FKBP15 FKBP1B FKBP3 FLCN FLII FLRT2 FMC1-LUC7L2 FMO1 FNDC1 FNDC3B FNIP1 FOLR1 FOLR2 FOS FOSL1 FOXC1 FOXO4 FOXQ1 FSCB FSCN3 FSHB FSHR FUT9 FYRD1 G6PD GABPB2 GABRA3 GABRA6 GAD2 GADD45A GAGE1 GAK GALNT1 GALNT9 GALR1 GAN GANC GAPDH GART GAS1 GATAD2A GATB GBX2 GCM1 GDF11 GDF9 GDPD2 GEMIN4 GEMIN5 GET3 GFER GFI1B GFM2 GFRA1 GGACT GGN GGPS1 GGT5 GGT6 GGTLC2 GHRL GIMAP5 GINS3 GINS4 GIP GJA4 GLDN GLE1 GLIS2 GLP2R GLRB GLRX3 GLS GLS2 GLUD1 GLYCTK GML GNB1L GNB2 GNL1 GNL3 GNL3L GOLGA2 GOLGA8O GOLPH3 GP6 GP9 GPAT2 GPD1 GPHN GPKOW GPN2 GPR137 GPR171 GPR37L1 GPRIN2 GPRIN3 GPSM1 GPX4 GRB14 GREB1 GRIP1 GRM2 GRM7 GRPEL1 GSDMB GSTM5 GSTT2 GTF2E1 GTF2E2 GTF2F1 GTF2I GTF3C1 GTPBP4 GUCY2F GULP1 GYPC GYPE GZMA H2AC11 H2BC21 H2BC3 H2BW1 H3-3A H3C15 H4C11 H4C14 HAAO HACD1 HACD4 HACL1 HADH HADHB HAL HAO1 HAPLN2 HAUS2 HAUS7 HBEGF HBG1 HCST HDGFL3 HEATR3 HEBP1 HELB HELQ HEMGN HEPH HEPN1 HES2 HGSNAT HIGD1A HILPDA HINFP HINT1 HIRA HMCES HMGA1 HMGN4 HMGXB3 HNF4G HNRNPCL1 HNRNPH1 HOXA2 HOXD9 HPCAL1 HRCT1 HRH1 HRNR HSBP1L1 HSCB HSD11B1L HSD11B2 HSD17B1 HSD17B11 HSD17B7 HSD3B7 HSF5 HSP90AA1 HSP90B1 HSPA4 HSPB7 HSPE1 HTATIP2 HTR1F HUWE1 HYPK IAH1 ICE2 ID1 IDH1 IDO1 IER3IP1 IER5 IFFO2 IFIT2 IFITM2 IFNK IFNL1 IFRD2 IFT172 IFT43 IFT56 IGDCC4 IGF2BP2 IGFALS IKZF2 IL11RA IL15RA IL17A IL17RB IL17RC IL20 IL21 IL21R IL27 IL6R ILRUN IMPDH2 INHBE INO80 INO80C INPP4B INS-IGF2 INSL3 INSYN2A INTU IPO13 IPO7 IRAK1 IREB2 IRF7 IRX1 ISM2 IST1 ISY1 ITGA7 ITGB2 ITPK1 ITPR3 JPH2 JUP KALRN KANK1 KANK2 KBTBD3 KCNA2 KCNG4 KCNH1 KCNJ10 KCNJ13 KCNJ2 KCNK1 KCNK4 KCNMB2 KCNMB3 KCNS3 KCTD10 KCTD15 KDF1 KDM3A KDM5B KDM7A KHDRBS3 KHSRP KIAA0232 KIAA0319L KIAA1191 KIF18A KIF21A KIF23 KIF2A KIF5A KIZ KLF12 KLF4 KLHL25 KLHL38 KLHL41 KLHL9 KLK1 KLK10 KLK4 KLK6 KLRK1 KNDC1 KNL1 KNSTRN KPNA1 KPNA2 KPNA4 KRABD5 KRT24 KRT25 KRT80 KRTAP13-3 KRTAP3-3 KRTAP4-2 KRTAP5-11 KRTAP5-4 KRTAP5-7 KRTAP8-1 KRTAP9-2 KRTAP9-3 KRTAP9-9 KRTCAP2 KTI12 KYAT1 L3HYPDH L3MBTL1 LACRT LAD1 LAG3 LAMA3 LAMB4 LAMP2 LAMP5 LAMTOR3 LARP4 LARP4B LATS1 LCE1C LCE2B LCE2C LCE3B LCE3C LCOR LCT LDHAL6A LEF1 LENG8 LGALS9 LGR6 LILRA1 LILRA4 LILRB4 LIN9 LIPG LIPH LLPH LMAN2 LMF2 LMO4 LNPK LONP1 LOXL3 LRCH2 LRG1 LRIT2 LRP1B LRPPRC LRRC19 LRRC20 LRRC30 LRRC47 LRRC49 LRRC4B LRRC58 LRRC66 LRRC75B LRRFIP1 LRSAM1 LRTM2 LSAMP LSM1 LSM2 LSM3 LSM6 LTBP4 LUZP1 LY6D LY6G6C LY9 LYAR LYRM2 LYSET LYSMD1 MACC1 MAD2L1 MAEL MAF MAFA MAFF MAGEA11 MAJIN MAK16 MALL MANBA MANEAL MAP2K1 MAP2K4 MAP3K9 MAPK14 MAPK1IP1L MAPK9 MAPRE1 MARCKSL1 MARVELD2 MASTL MATCAP2 MBD2 MBD3L2 MBD3L4 MBLAC2 MBTPS1 MCM6 MCM7 MCRS1 MDH1 MDH2 MDN1 MECP2 MED30 MED31 MED4 MED8 MEF2C MEGF6 MEGF8 MEP1A MET METTL1 METTL23 METTL24 METTL5 MEX3A MGA MGAT2 MGAT5 MGMT MGP MIA2 MICA MICOS10 MICU2 MIEF2 MIEN1 MIER1 MIIP MIOS MIP MKLN1 MKNK2 MKRN2 MKX MLEC MLLT1 MLNR MLXIP MMADHC MMS22L MMUT MOAP1 MON2 MOV10L1 MPI MPP7 MPPE1 MPPED1 MPPED2 MPST MPV17L MPZL2 MRAS MRFAP1 MRGPRF MRM3 MROH1 MROH6 MRPL28 MRPL32 MRPL53 MRPL55 MRPS31 MRPS34 MRTO4 MS4A7 MSANTD3-TMEFF1 MSRA MSTO1 MT1B MT1H MT1X MTBP MTCH1 MTF1 MTFR2 MTMR12 MTMR9 MTNR1B MTPN MXRA5 MYDGF MYF6 MYH11 MYH7 MYH8 MYL6 MYMK MYO15A MYO18B MYO1A MYO1D MYO1F MYO7B MYORG MYSM1 NAA15 NAA20 NAA30 NAA38 NAAA NACC2 NAGPA NAP1L4 NBEA NBN NBPF1 NBPF11 NBPF15 NBPF4 NBPF9 NCBP1 NCF2 NCKIPSD NCOR2 NCR2 NDC1 NDST1 NDST3 NDUFAF6 NDUFAF7 NDUFAF8 NDUFC1 NDUFC2 NDUFS5 NDUFS8 NEBL NEDD8-MDP1 NEFM NENF NEURL2 NEUROD4 NFATC2IP NFE2 NFE2L1 NFKBIB NFS1 NGB NHEJ1 NHERF2 NHSL3 NIBAN1 NICN1 NIPA2 NIT1 NKAIN1 NKTR NKX2-8 NKX3-1 NLE1 NLGN2 NLGN4Y NLRP1 NLRP8 NMNAT3 NOD2 NOL6 NOM1 NOP16 NOP2 NOP56 NOSTRIN NPAP1 NPC1 NPC1L1 NPHP3 NPL NPPA NPR3 NPY NPY1R NPY4R NR0B1 NR2F2 NR3C1 NRAS NRDC NRF1 NRG3 NRN1L NSA2 NSD1 NSUN3 NSUN4 NTAQ1 NTF4 NTMT2 NTPCR NUAK1 NUBP1 NUDT18 NUDT21 NUFIP1 NUP155 NUP160 NUP188 NUP35 NUP62 NUP98 NWD1 NXF3 NXN OAT ODAD2 ODAD4 ODAPH ODF2 OIP5 OLFM1 OMA1 OMG OPN5 OPRK1 OR10A6 OR10G9 OR10Q1 OR11H6 OR13C2 OR13C3 OR13H1 OR14J1 OR2S2 OR2T29 OR2T6 OR2V1 OR4C12 OR4F16 OR4K13 OR4K17 OR51B6 OR51S1 OR52A5 OR52M1 OR56A5 OR5AN1 OR5AU1 OR5D13 OR5M1 OR5P3 OR5W2 OR6C2 OR6X1 OR6Y1 OR8D4 OR9Q1 ORC6 ORM1 OS9 OSBPL3 OSBPL9 OSGIN1 OXNAD1 P4HA1 PABIR2 PALM2AKAP2 PALMD PANK3 PANX1 PAPLN PARD6A PARK7 PARN PARP10 PARP11 PARP8 PARVB PATE4 PAX3 PAX4 PAX6 PAX7 PAXIP1 PCBP2 PCCA PCCB PCDHA11 PCDHAC2 PCDHB11 PCDHGA3 PCDHGA8 PCK1 PCNP PCNT PCSK1 PCSK1N PDCD11 PDCD2 PDE4A PDE6D PDE7B PDE9A PDK4 PDLIM4 PDLIM5 PDRG1 PDS5A PDZD11 PDZK1IP1 PEAK1 PEAK3 PES1 PET117 PEX13 PEX14 PEX5 PEX5L PEX6 PF4V1 PFAS PFDN2 PGA3 PGAP2 PGK2 PGLYRP3 PGR PHACTR1 PHAX PHB2 PHF10 PHF14 PHF5A PHOSPHO2 PIGC PIGF PIGK PIGP PIK3CB PIK3CG PIK3R2 PIK3R6 PIP5K1B PIP5KL1 PISD PJA2 PKLR PKM PKMYT1 PKN3 PLA2G12A PLA2G4F PLAA PLAAT4 PLAC8L1 PLCB4 PLCL2 PLD5 PLEC PLEKHA1 PLEKHA3 PLEKHF1 PLEKHG3 PLIN1 PLK1 PLP2 PLPP7 PLPPR3 PLSCR3 PLXNC1 PMF1 PMS2 PNISR PNOC PODNL1 PODXL POLE POLE4 POLI POLR1B POLR1E POLR1H POLR2D POLR2E POLR2I POLR2J POLR2J2 POLR2L POLR3B POLR3K POLRMT POMK POP5 POTEE POTEJ POU2AF3 POU3F2 POU5F1 PPAN PPIA PPIAL4A PPIL1 PPIL2 PPIL4 PPM1M PPP1R16B PPP1R27 PPP1R35 PPP1R3B PPP1R7 PPP2R1A PPY PRAMEF11 PRC1 PRDM7 PRDX5 PRELID1 PRELID2 PRG4 PRKACA PRKCB PRKG1 PRODH PROZ PRPF18 PRPF19 PRPF38B PRPF40B PRR14 PRR18 PRR30 PRRT2 PRRT3 PRSS2 PRSS27 PSAT1 PSG5 PSMA4 PSMA5 PSMA6 PSMA7 PSMB2 PSMB5 PSMB6 PSMC2 PSMC3 PSMD1 PSMD14 PSMD2 PSMD3 PSMD4 PSMD8 PSME2 PSMG3 PSMG4 PSPC1 PTBP2 PTGDR2 PTGER1 PTHLH PTK2B PTN PTPN21 PTPRN PTTG1 PTX3 PURB PUS7L PWP2 PXYLP1 PYGL PYM1 QRFP QTGAL R3HCC1L RAB11FIP1 RAB11FIP4 RAB15 RAB18 RAB23 RAB3GAP1 RAB43 RAB4B RAB6C RACK1 RAD23A RAD52 RAD54L2 RAE1 RAI2 RALGAPA1 RALYL RAN RANBP1 RANBP6 RANGAP1 RARRES1 RASAL2 RBBP4 RBBP6 RBM11 RBM12 RBM19 RBM23 RBM25 RBM42 RBM43 RBM5 RBMXL2 RBP3 RCOR3 RDH10 RDH13 RDX REG1A REPS2 RERE RFC5 RFK RFXANK RGL3 RGS10 RGS12 RHCE RHOJ RHOXF2 RHPN1 RIC3 RILPL1 RILPL2 RIMBP3 RIMKLB RIMS3 RIN3 RIPOR1 RMP64 RNASE7 RNASEH2B RNF115 RNF121 RNF146 RNF180 RNF181 RNF186 RNF20 RNF214 RNF224 RNF24 RNF31 RNF5 RNF7 RNH1 RNLS RNPS1 ROBO4 ROM1 ROMO1 RORA RORB RPA1 RPAP3 RPL10A RPL13 RPL17 RPL19 RPL23 RPL23A RPL3 RPL30 RPL32 RPL34 RPL36 RPL37 RPL4 RPL6 RPL9 RPN2 RPP21 RPP38 RPS11 RPS16 RPS18 RPS19 RPS2 RPS23 RPS24 RPS27 RPS27A RPS28 RPS3A RPS4X RPS7 RPS9 RPSA RPUSD3 RRAD RRM1 RRM2 RRN3 RRP8 RSL24D1 RSPH10B RSPH14 RSPH6A RSPO3 RSRC1 RSRC2 RSRP1 RTF1 RTKN2 RTL5 RTTN RUBCNL RUMY1 RUSC1 RUVBL1 RUVBL2 RXFP1 RYBP S100A6 SACM1L SAE1 SAP130 SAPCD1 SART3 SASH3 SAXO1 SBK1 SCARA3 SCG2 SCGB1D2 SCGB1D4 SCIN SCN3A SCP2D1 SCYL2 SDHD SDR9C7 SEC14L2 SEC22C SEH1L SELENOS SEMA3E SEMA4A SEMA5B SEMG2 SENP1 SEPHS1 SERHL2 SERP1 SERPINF2 SESTD1 SF3A3 SF3B2 SF3B3 SF3B5 SFPQ SFT2D3 SFTPD SGCB SGCZ SGF29 SGTA SHC3 SHROOM1 SIMC1 SIRT7 SIX1 SKA1 SKIDA1 SLAIN1 SLC10A6 SLC15A3 SLC17A7 SLC22A10 SLC22A15 SLC22A4 SLC25A10 SLC25A16 SLC25A29 SLC25A36 SLC25A42 SLC25A44 SLC25A51 SLC26A7 SLC27A3 SLC28A3 SLC2A1 SLC2A10 SLC30A3 SLC30A5 SLC34A1 SLC35A5 SLC35F1 SLC35G6 SLC38A11 SLC39A14 SLC41A3 SLC43A1 SLC47A2 SLC4A7 SLC4A8 SLC5A10 SLC5A9 SLC61A1 SLC67A1 SLC6A18 SLC6A7 SLC7A11 SLC7A4 SLC7A6OS SLC9A5 SLC9D1 SLCO1B3 SLCO2A1 SLFN14 SLFNL1 SLX4 SMARCA4 SMARCB1 SMC1A SMC3 SMCO1 SMCP SMG6 SMG9 SMIM17 SMN1 SMOC2 SMR3A SNAI3 SNAPC3 SNED1 SNORC SNRK SNRNP25 SNRNP27 SNRNP35 SNRPB SNRPC SNRPD1 SNRPD2 SNRPE SNRPF SNRPG SNU13 SNURF SNX11 SNX18 SNX9 SOCS2 SORCS1 SOS2 SOST SOSTDC1 SOX2 SOX21 SP1 SP4 SP8 SPARCL1 SPATA13 SPATA31A1 SPATA31C1 SPATA6L SPC24 SPC25 SPCS3 SPDYE2 SPDYE5 SPESP1 SPIN3 SPINK7 SPINK9 SPOUT1 SPP1 SPPL2C SPRR4 SPRY2 SPX SQSTM1 SRCAP SREBF1 SRGAP2B SRM SRP14 SRP68 SRP72 SRPRB SRRM2 SRRT SRSF1 SRSF12 SRSF2 SRSF7 SS18 SSBP1 SSC5D SSPN SSU72 SSX5 ST3GAL5 ST6GAL1 ST6GALNAC2 ST6GALNAC5 STAMBP STARD5 STARD9 STAT5B STBD1 STEAP1B STIM1 STING1 STK16 STN1 STRADB STX10 STXBP1 STXBP3 STXBP5L SUMO1 SUMO2 SUOX SUPT20HL1 SUSD3 SUV39H1 SVIP SYDE1 SYN1 SYNGAP1 SYNJ2BP SYS1 SYT12 SYT2 SYT7 TACR3 TADA2B TAF1 TAF13 TAF1L TAF2 TAF3 TAFA3 TAGLN TAP2 TAS2R1 TAS2R19 TBATA TBC1D3 TBC1D3F TBC1D9 TBCA TBCC TBL3 TBP TBX21 TCEANC TCEANC2 TCERG1 TCF12 TCN2 TCP11X2 TECTB TENM3 TENT4A TERT TESK1 TEX101 TEX29 TEX47 TFCP2 TFDP3 TFEC TGIF2 TGM2 THAP1 THOC1 THOC2 THOC3 THOC5 THRAP3 THY1 TIAM1 TIAM2 TICAM1 TIFA TIMCC TIMELESS TIMM10B TIMM17A TIMM8A TIMP2 TINF2 TIPE3 TIRAP TJP3 TKT TLE3 TLE4 TLR4 TM6SF1 TMC3 TMC8 TMCO4 TMED7 TMEM121B TMEM138 TMEM150A TMEM150B TMEM164 TMEM174 TMEM175 TMEM177 TMEM179 TMEM191B TMEM191C TMEM198 TMEM200C TMEM202 TMEM220 TMEM230 TMEM236 TMEM273 TMEM35B TMEM38B TMEM59 TMEM86B TMEM91 TMF1 TMIE TMOD2 TMOD3 TMPRSS11A TNF TNFAIP1 TNFRSF18 TNFRSF21 TNNI1 TNNI3 TNP1 TOE1 TOM1L2 TOMM40 TOP2A TOP6BL TOPAZ1 TOR1A TP53RK TP53TG3 TP53TG5 TPGS1 TPH2 TPM2 TPM3 TPO TPPP3 TPSG1 TPST1 TRAF3IP3 TRAPPC11 TRAPPC12 TRAPPC8 TRAPPC9 TREML2 TRERF1 TRIB1 TRIM15 TRIM24 TRIM39-RPP21 TRIM48 TRIM49D1 TRIM61 TRIM63 TRIM65 TRIML1 TRMT1L TRMT6 TRNT1 TRPV1 TRUB1 TSEN15 TSEN2 TSHZ2 TSKS TSNARE1 TSPAN2 TTC16 TTC28 TTC31 TTF1 TTI1 TTL TTR TUB TUBB4A TUBB4B TUBGCP2 TUBGCP4 TULP3 TVP23B TXLNA TXN2 TXNL4A TYW5 U2AF1L4 U2AF2 UBASH3B UBE2B UBE2D2 UBE3C UBL3 UBL4A UBL5 UBP1 UBR1 UBR4 UBXN4 UCHL5 UCKL1 UFD1 UFM1 UGT2B15 UHMK1 UNC13B UNC80 UNG UQCC2 UQCR11 UQCRC2 UQCRFS1 URAD URB1 USP17L11 USP18 USP22 USP27X USP28 USP33 USP39 USP42 USP49 UTP20 UTP25 UTY VAC14 VAMP8 VCAM1 VCAN VCPKMT VCY VMA22 VN1R4 VNN1 VPS37D VPS50 VPS72 VRK1 VRK3 VWA5A VWA7 VWDE WASHC1 WDR24 WDR3 WDR33 WDR47 WDR55 WDR7 WDR88 WFDC10A WNT7A WNT7B WNT8B WTAP WWTR1 XAB2 XPO7 XXYLT1 YAE1 YARS1 YBX3 YEATS2 YIPF5 YME1L1 YPEL4 YWHAE ZAR1 ZBED6 ZBTB14 ZC3H13 ZC3H7B ZDHHC16 ZDHHC8 ZFC3H1 ZFP30 ZFP62 ZFP64 ZFP92 ZFX ZFYVE21 ZFYVE9 ZGPAT ZHX2 ZNF141 ZNF202 ZNF207 ZNF225 ZNF236 ZNF253 ZNF26 ZNF286A ZNF296 ZNF304 ZNF318 ZNF346 ZNF384 ZNF391 ZNF415 ZNF425 ZNF490 ZNF512 ZNF530 ZNF534 ZNF536 ZNF541 ZNF558 ZNF562 ZNF568 ZNF575 ZNF579 ZNF584 ZNF599 ZNF611 ZNF627 ZNF653 ZNF674 ZNF705B ZNF709 ZNF730 ZNF740 ZNF749 ZNF785 ZNF853 ZNF862 ZNF90 ZNG1A ZNHIT1 ZNHIT2 ZNHIT6 ZNRF3 ZP1 ZP2 ZPR1 ZRANB3 ZSWIM1 ZSWIM7 ZWINT ZXDB
